Paper: PMC10976750
Source: Rummagene, which extracts columns of genes from supplementary tables. Genes are given as human symbols even where the study used another organism, and not in the table's order.

Column: 12935_2024_3308_MOESM1_ESM.docx-1-Gene
Genes (11): ACAN ADIPOQ BGLAP COL1A1 COL2A1 FABP4 NANOG POU5F1 RUNX2 SOX2 SOX9

Column: 12935_2024_3308_MOESM2_ESM.xlsx-Sheet1-Unnamed_1
Genes (882): AAK1 ABHD12 ABI1 ABI3 ABI3BP ABLIM1 ABR ACACA ACIN1 ACP5 ACVR1 ADA2 ADAM19 ADAM8 ADAMDEC1 ADAMTS14 ADAMTSL2 ADAR AFF2 AGL AGO2 AHCTF1 AHI1 AHNAK AHRR AK4 AKAP11 AKNA AKR1C3 ALDH1L2 ALDOA ALDOC ALG9 AMOT AMPD3 ANAPC5 ANGPT1 ANKRD1 ANKRD12 ANKRD13A ANKRD50 ANXA11 AOPEP AP2B1 APBB1 APC APLP2 APOC2 AQP9 ARHGAP12 ARHGAP28 ARHGAP32 ARHGAP45 ARHGEF1 ARHGEF28 ARID1B ARID2 ARIH2 ARL5A ARMCX2 ARMCX5-GPRASP2 ARNT ASAP2 ASCC1 ASH1L ASPN ATF6B ATG14 ATP2A3 ATP5F1C ATP6V0B ATP6V0C ATP8B2 ATRX ATXN7 AXIN1 B4GALNT1 B4GALT5 B4GALT6 B4GALT7 BAALC BAG6 BAHD1 BAZ2A BBLN BCAR1 BCAT1 BDNF BDP1 BIN2 BMPER BMPR1B BNC2 BNIP3 BNIP3L BPTF BRD2 BRD9 BTBD7 BTN3A2 BZW1 BZW2 C11orf96 C1QA C1QB C1QC C3 C3AR1 C4B C6orf47 CA9 CACNA1C CACNA2D1 CALD1 CANX CARS1 CAST CAVIN2 CBFA2T2 CBX5 CCDC170 CCN4 CCNG1 CCNT2 CD14 CD151 CD163 CD200 CD2AP CD300A CD40 CD44 CD52 CD53 CD59 CD68 CD84 CD86 CD9 CDC25B CDC42EP2 CDKN2A CEP170 CEP250 CEP78 CFB CGNL1 CHD1L CHD3 CHIT1 CHM CHN1 CHSY3 CLCN5 CLIC1 CMIP CNPY2 CNTLN CNTNAP2 COA1 COL12A1 COL14A1 COL25A1 COL4A1 COL4A2 COL5A3 COL6A3 COXFA4L2 CPA4 CPS1 CPVL CREB3 CRELD1 CRIM1 CRIP1 CSF1R CSF3R CSRNP2 CTCF CTIF CTNNA1 CTSB CUL9 CYB5R3 CYBB CYLD CYP19A1 CYTH4 CYTIP DCDC2 DCTN1 DDA1 DDAH2 DDIT4L DDX39B DDX41 DENND1A DENND4C DENND5B DICER1 DIO2 DKK1 DLG5 DMD DMXL1 DNAJA4 DNMBP DNTTIP1 DOCK10 DOCK7 DOP1A DPP8 DPY19L1 DUSP14 ECM2 EEF2K EFHD1 EHBP1 EIF4ENIF1 EIF4G3 ELF2 ELOVL6 ELP1 EMILIN2 EML1 EML4 EMSY ENO2 ENTPD1 ENTPD4 ENTPD5 EPB41L2 EPGN ERCC6 ERI1 ERMN ERO1A ERRFI1 ETFBKMT ETS1 EXT2 EXTL3 EYA1 FABP4 FADS1 FAM120B FAM162A FAM168A FAM20B FAM219A FAM3C FAM43A FAM53C FAN1 FBLN7 FBRS FBXL5 FBXW2 FCGR3A FERMT3 FGD5 FGFRL1 FGR FIBIN FKBP10 FLT1 FMN1 FMN2 FMNL2 FMO3 FN1 FNBP1 FNDC3B FOXN3 FOXO3 FOXP1 FPR3 FTO FURIN FYB1 FZD1 GALNT6 GAPDH GAPVD1 GASK1B GATA6 GCNT1 GEMIN4 GEN1 GGNBP2 GLI3 GNAS GNL1 GOLGA3 GOLGA4 GOLGA8Q GPAT4 GPC6 GPI GPRC5A GPSM1 GPX3 GREM1 GREM2 GSE1 GUCY1B1 GYS1 H1-0 HACE1 HCFC1 HDAC9 HEATR5B HECTD1 HECW2 HELQ HEMK1 HGF HIPK2 HIPK3 HIVEP2 HK2 HK3 HLA-B HLA-C HNRNPUL1 HOXB3 HSPA1A HYOU1 IARS1 ICAM1 IFNAR2 IFT88 IGF1R IGFBP2 IGFBP7 IGSF8 IL10RA IL18 IL1R1 IL6 INSIG2 IQGAP2 IRF8 ITGA2 ITGA3 ITGA7 ITGAM ITGAV ITGAX ITGB1 ITPK1 JADE1 JAG1 JAK2 JMJD1C JMY JPH2 KANK1 KANK2 KAT2B KAT6B KATNAL1 KBTBD2 KCNB1 KCNC3 KCNJ15 KDM5C KDM5D KDM6A KIAA0319L KIAA0930 KIAA1549 KIAA1549L KIAA1671 KIF1B KLF12 KLF3 KMT2B KMT5B KRT18 KRTAP1-5 KYNU LACTB LARP1 LCOR LCP2 LDB1 LENG8 LGALS9 LIF LIMA1 LIPA LMBR1 LOC100653049 LOC102723728 LPCAT2 LPIN1 LPL LPP LRATD1 LRATD2 LRBA LRRC15 LRRC25 LSAMP LTBP1 LTBP3 LUC7L2 LYPD6B LYZ MAMDC2 MAN1A1 MAP2K6 MAP3K7CL MAP4 MAP4K4 MAPK3 MAPK6 MARCHF7 MAST2 MAST4 MBNL1 MBNL2 MCFD2 MCM8 MDC1 MDK MDM2 MECOM MED1 MED13L MEF2A MEIS2 MEN1 METTL17 MFAP4 MGP MIB2 MICA MIF MINDY1 MLF2 MMP7 MMP9 MNMIP1 MOV10 MPDZ MPEG1 MPRIP MRGPRF MRPL43 MS4A4A MS4A6E MS4A7 MTOR MTR MTSS1 MTX3 MX2 MXI1 MYADM MYDGF MYH11 MYL12B MYO10 MYO1F MYO9A MYOZ2 MYPN NAA35 NAB1 NADK NAPB NAT9 NBAS NBEA NBPF26 NBPF9 NCAM2 NCF1 NCF2 NCK2 NCKAP1L NCKAP5L NEDD1 NEK7 NEO1 NFAM1 NFASC NFKB2 NIPA1 NIPBL NIT1 NKTR NLRC5 NMRAL1 NOTCH3 NPAT NPDC1 NPIPA2 NPR3 NR2C2 NR2F1 NR3C1 NREP NRXN3 NSD1 NUMA1 NXN NXPH4 ODF2L OLFML2A OLFML2B OLR1 ORC4 OS9 OSBPL3 OSBPL6 OXR1 P4HA1 P4HA2 P4HB PADI2 PAK3 PAPOLA PAPPA2 PAPSS2 PARD3B PARP9 PBX2 PCDHGA10 PCDHGB7 PCGF5 PDE1C PDE4DIP PDE5A PDK1 PDP1 PDP2 PDPR PDXDC1 PEAK1 PEAR1 PEG10 PFKFB2 PFKFB3 PFKFB4 PFKP PGAM1 PGAP1 PGK1 PHF20 PHLDB2 PIK3AP1 PIK3C2A PIK3R5 PIKFYVE PILRA PKD1 PLA2G4C PLA2G7 PLAG1 PLAU PLCB2 PLEC PLEKHM2 PLOD1 PLOD2 PLS3 PLXNB2 PLXNC1 PNISR PNPLA2 POGLUT3 POLR2J2 POM121 POU6F1 PPM1A PPME1 PPP1R11 PPP1R12B PPP1R18 PPP1R3B PPP2R2A PPTC7 PRDX6 PRKACA PRMT2 PRPF3 PRRC2A PRUNE2 PSD3 PSMB8 PTPN13 PTPN6 PTPN7 PTPRB PTPRC PTPRF PTPRK PUF60 PUS10 PUS7L PXK RAB11FIP3 RAE1 RAI14 RALGAPA1 RALGPS2 RANBP2 RANBP9 RANGAP1 RAP2C RAPGEF1 RAPH1 RBSN RCOR3 REPS2 REST REV1 RFLNA RGS4 RGS7BP RHBDD1 RICTOR RIMKLB RIN3 RNASE1 RNASE6 RNASET2 RNF150 RNF38 ROBO1 RPL34 RPS6KA1 RPS6KC1 RSPH3 RUFY1 RUNX1 RUNX2 S100A8 S100A9 SACS SAMD3 SASH1 SASH3 SAT1 SBF1 SCN9A SCRN3 SDF4 SDS SEC23A SEC24C SELENOP SEMA3A SEMA4C SEPTIN9 SERPINB7 SERPINE1 SERPINE2 SERPINF1 SETD2 SETD3 SF1 SFXN1 SGK1 SH3PXD2A SHANK2 SHISAL1 SHLD2 SHOX2 SIGLEC1 SIM1 SIRPB1 SLAMF8 SLC11A1 SLC17A9 SLC1A3 SLC36A1 SLC43A2 SLC5A3 SLC9A1 SLCO2B1 SLMAP SMAD3 SMAD9 SMAP2 SMARCA1 SMARCA4 SMARCC2 SMG1 SMG7 SMN1 SMN2 SMTN SMYD4 SNCG SNTB2 SNX10 SOCS2 SORT1 SOX6 SP1 SPEG SPI1 SPIDR SPIRE1 SPP1 SPTBN1 SRGAP2B SRGN SRPK2 ST14 ST8SIA1 STAB1 STAG2 STAT3 STC1 STC2 STK10 STK36 STK38L STK4 STOML1 STRA6 STRIP1 STXBP5 SULF2 SUPT20H SWT1 SYK SYNC SYNM SYNPO2 SYTL2 TAB3 TACC1 TANC2 TAP2 TARDBP TBC1D2B TBC1D32 TBL1XR1 TBXAS1 TCF12 TCF4 TET1 TET2 TFDP2 TFPI TFPT TGFB2 TGIF2 TGM2 THADA THBS2 THBS3 THNSL2 THSD4 THY1 TIA1 TIMP1 TINAGL1 TJP2 TLK2 TLR1 TLR4 TLR8 TM4SF19 TMED8 TMEM164 TMEM176B TMEM178B TMEM184B TMEM200A TMEM87B TNFRSF10D TNFRSF19 TNFRSF21 TNRC18 TNS1 TNS3 TOR4A TP53BP1 TP53I11 TPI1 TPM1 TPM2 TRAK2 TRANK1 TRAPPC10 TRIO TRIP12 TRPM2 TTC7A TTLL7 TUBB TUT4 TYROBP U2AF2 UACA UBAP2L UBASH3B UBE2H UBE2I UBE3B UBR4 UBR5 UBTF ULK1 UNC45A UPF3A URGCP USP24 USP36 USP53 UVSSA VASH1 VCAM1 VEGFA VEZT VGLL4 VIRMA VNN2 VOPP1 VPS29 VPS8 VRK2 VSIG4 WASF2 WASF3 WASHC2C WASHC4 WASHC5 WDHD1 WDR46 WDR81 WNT5B WNT7B WSB1 XYLT1 YAP1 YY1AP1 ZBTB14 ZBTB20 ZBTB21 ZBTB4 ZC3H11A ZC3H13 ZC3H18 ZDHHC20 ZDHHC5 ZEB1 ZFPM2 ZFYVE16 ZKSCAN8 ZMIZ1 ZMIZ2 ZMYM2 ZMYND11 ZNF140 ZNF148 ZNF180 ZNF182 ZNF211 ZNF214 ZNF248 ZNF260 ZNF304 ZNF333 ZNF358 ZNF37A ZNF419 ZNF423 ZNF559 ZNF562 ZNF570 ZNF608 ZNF674 ZNF770 ZNF827
